Paper: PMC4683716
Gene lists read by software from the paper's tables and supplementary files (Rummagene). Names were converted to human gene symbols, whatever the organism studied; row order is not kept.

Column: 12920_2015_Article_158.nxml--Transcriptomic
Caption: Classification System for the compounds in correctly predicted compound–protein interaction pairs. In addition, Table **1**  A list of proteins from the correctly predicted compound–protein pairsGeneNameADRB3ADRA1DTOP2BCA1DRD5ADRA2CCACNG1HTR2BADRA1BBCHECA12HTR2CCHRM5CA7DRD3CHRM4CA3SLC12A2CA9CA14CA4HTR1AESR1CACNA1HCACNA1ISMN1/SMN2ESR2CYP1A2SLC12A3CACNA1SABCC8HTR1BHDAC2DRD4PTGS1HTR7ALOX12SLC6A3RPS6KA3DRD1CHRM3GABRA3GABRA2GABRA4GABRA6PKMCYP2C9CYP2C19
Genes (37): HTR2B, DRD4, CA14, CACNA1I, HTR1B, ALOX12, CA12, CA9, ESR1, DRD3, ADRA2C, GABRA6, GABRA4, HDAC2, PTGS1, SLC12A3, ADRB3, CA3, GABRA3, ADRA1D, ADRA1A, CHRM4, CHRM5, GABRA2, HTR2C, CACNA1S, CA1, ADRA1B, CA4, DRD5, BCHE, SLC12A2, CACNG1, CA7, HTR1A, HTR7, ABCC8

Column: 12920_2015_Article_158.nxml--Integrative
Genes (36): CYP2C19, HTR1B, THPO, CHRM3, BCHE, PTGS1, CHRM5, CACNG1, CA1, DRD5, DRD2, CA7, HSD17B10, ADRA1D, SLC12A2, CA3, MAPT, ESR1, ADRB3, ALDH1A1, DRD1, KCNH2, SLC12A3, ADRA2A, CYP1A2, HRH1, CYP2C9, ALOX15, CHRM4, MTOR, HTR2C, ADRA1A, ESR2, HTR1A, PTGS2, ABCC8

Column: 12920_2015_Article_158.nxml--Unnamed_4
Genes (47): CYP2C9, CYP1A2, PKM, CA3, HTR2B, DRD3, SLC6A3, DRD4, CA12, GABRA2, CA1, CACNA1S, CYP2C19, ADRA2C, BCHE, ALOX12, ADRA1B, ESR1, CA9, ADRA1D, TOP2B, ADRB3, GABRA6, SLC12A2, GABRA3, SLC12A3, HDAC2, CA14, DRD1, HTR2C, PTGS1, RPS6KA3, CACNA1H, CHRM5, HTR1A, HTR7, ESR2, CA4, CHRM4, CA7, CHRM3, HTR1B, CACNA1I, ABCC8, GABRA4, CACNG1, DRD5
